Source: Rummagene, which extracts columns of genes from supplementary tables. Genes are given as human symbols even where the study used another organism, and not in the table's order.

Genes (2234): CISD3 COPS3 EIF3I PSMC2 GTPBP10 COX6C ATP5MC3 KRAS RSU1 LIN52 HAUS5 TLK1 DNAJC11 HMGN3 SUSD1 PLAA COX19 SIK2 CCDC97 AIMP1 SEC11C LIN9 CYB561D1 SEC11A MTCH2 LCLAT1 GATB VASP RARS1 IRF2BPL DAP DCTPP1 HDDC3 SMS PSMD14 FAM174A HSPA1B PROCA1 SLC27A2 MAST2 CETN2 MAT2B NUP62 RBBP7 UHMK1 ANKRD52 UQCRC2 MYDGF TMED4 PDP2 GOLPH3L ASRGL1 GTPBP4 PHKA1 SRSF11 TMX3 SEC61G TNIP2 MTUS1 TMEM245 TATDN2 BAG6 NPAS2 SLC35B1 TRA2A ATF7IP TXNDC5 COX4I1 BAZ2A PTP4A1 MRPS27 IGBP1 PPM1D IRS2 PPP1R35 CDKN1B ZKSCAN5 GMEB2 LAMB1 NAA30 GNE RBM14 TRAPPC3 UGT1A1 PLEKHG3 ZBTB40 SNAP47 TEAD1 GDI2 DUSP6 THBS1 EDC3 RIOX2 PLEKHJ1 GPRC5B SLC71A2 FANCL ADGRA3 CAMSAP2 CPS1 RSPO3 EIF3J MTPAP GSE1 MGST1 SMARCAD1 L3MBTL2 ORMDL1 UBE2V2 TAF10 PGD HTATIP2 NHERF1 SLC22A3 PLIN2 DHRS7 CAV1 RBM15B MBD3 COMMD5 SUPT20H MAN1A2 FNDC3B OPTN TFRC TMCC1 ARPC1B SECISBP2 L3HYPDH PRKCZ RLF CMTM4 SMARCC1 TLCD5 KMT2E MAPKAP1 ACP2 TUBD1 RACK1 CCDC93 ACTL6A SEC61A2 DRG1 TKFC TFAP2A PA2G4 NAGPA CTDNEP1 FITM2 RELCH LUZP1 ORC1 PINX1 CSNK1G2 CCDC86 NDUFB5 CLPTM1L LYRM1 AHI1 ALG14 MTG1 ISCU CBX4 SPCS1 STX10 MAD2L1 PNISR DCAF11 MRPL21 S1PR2 CLINT1 CARNMT1 NAPB FBN2 CHCHD1 IFRD2 FAM187A NIPSNAP3A ZNF584 UGT1A8 GPN1 USF2 NDUFAF3 MANEAL FNTB GPR75-ASB3 SRF COMMD9 RPTOR CHFR MSL2 PTEN SKIC8 TNNT1 SRP54 TMSB10 PIP4K2B DPY19L3 SRRM2 EXOC8 RABEPK WBP2 CTCF SYT17 TCF7L2 RBIS SLCO3A1 VMP1 HNRNPH1 TTC9C TRAPPC4 TMEM60 SMDT1 NDFIP1 VTI1B MAP3K3 ZNF267 PREP RWDD2B ATXN1L VPS8 ZDHHC2 GLIS2 PRR12 PCBD2 FLVCR1 PELP1 KIF1B XRCC5 P4HTM BTRC YWHAE GLO1 TCEA1 PSMA1 MID1IP1 STRAP PARPBP GNAL SSR3 POLR1E GINS3 GCNT3 POT1 MYH9 GUF1 SDHAF2 UTP14C MARK3 SDC1 TRIM44 FHIP2A COX7C CPM BTBD1 SPIDR PSPC1 PDCD5 IGF2 VPS25 KLHDC10 EIF2AK1 POLR2H SLCO4A1 ARAP1 STK35 GTPBP1 WDR45B DLGAP4 USP22 RIC8A DELE1 MANF SUPT4H1 SLC25A45 GGCT IFT56 MGAT5B SGSM3 ZC2HC1A PHC3 FAM50A NEDD9 SNX33 ZNF175 VPS4B WDR82 PACSIN2 SAV1 TSKU HGSNAT SURF4 HSPA13 GRPEL2 PREPL AVPI1 FEN1 NF2 MRTFB DDX24 MRPL20 PRPS2 MSRA RAI1 DDX19B MPP3 KATNBL1 SLC6A9 IFT57 RBM5 ENO3 MRPL1 SRA1 PLCG1 PRICKLE3 RAB22A GABARAP FTO MRPL48 CAMK2N1 RBFA PCLAF PGRMC1 ECHDC2 WHAMM RBSN C22orf39 BCKDK RBM34 CFAP410 UBE2I PCBP1 MRPL51 HSPA2 TTC3 ZNF473 D2HGDH NDUFC2 TAF9 RNF14 IPO11 CCDC92 PRKAA1 MLX PROCR ZNF703 TM9SF2 C18orf32 ITPRIPL2 PPDPF SNX8 SLC9A8 NISCH TARS2 GLYCTK MRPL34 TCHP PICK1 LMBR1L ARHGAP11A AHCYL1 SLC12A2 PDIA6 ZWINT ORC4 PDLIM1 LENG8 SET IMP4 PICALM GALNT2 ZPR1 PFKFB3 UBE2Q2 CCNI CDC123 ERLIN1 HTATSF1 REPS1 CAMLG CDC42EP1 UQCC6 CLTC FXR2 TIMMDC1 ZMYND19 CKLF PLEKHB2 TRMT6 POLR2L GLE1 AMACR NOB1 MRPS7 RSRC2 KIF18B ABI2 POLR2D PHAF1 ZFP64 SLC39A14 POLR2J NIF3L1 CDKN2C KIAA0930 MYO10 BRIX1 UPF1 ASL ARHGAP23 BRI3 TSR2 VPS33B STARD3NL CS TMEM14A TBCC IVD MRPL15 UFD1 ADAT2 AKIRIN1 HNRNPA0 POLR3E WDR75 FKBP14 CHMP1A DHRS11 WWC3 CALU ZC3H15 ESYT2 MID1 FAABTP SOD1 GADD45B VWA1 ARF4 PPCS MRPL17 XPO6 R3HCC1 PHF2 NUDCD2 BIRC3 CBR4 THAP7 MED14 CHURC1 WEE1 SUMO2 DVL2 POLE DESI1 LSM14B CDKN2AIP RBMS2 HOXC4 LBR SEMA4D PTTG1IP MVB12B QPCT URI1 GEMIN4 HIBCH HMGB1 RAC1 THEMIS TRPM2 YIPF4 RPP40 CBX6 PLEKHA1 SMC5 CYB5A SLC71A1 EIF4A2 AP3M2 METAP2 ITPRID2 TTC38 DDIT4 ZNF765 SAYSD1 MPST FIP1L1 SLC25A36 SEC61B TSPAN3 DDX47 EMC2 HNRNPA1 RBM15 HYPK CTDSPL GCLC TYMS PARP14 CD38 ARF1 TNFRSF10B GNA13 LRCH4 ABHD4 JRK C19orf25 ACTR1B DEXI DEPDC1B RFX1 HEXIM1 UQCR10 HIRIP3 HMGA2 AKR1C2 CSNK1G3 CEP164 NOP10 LACTB UBE2V1 PPP1R26 RFWD3 MSRB1 PYGO2 GMPR2 PIGO RCC1 CHCHD4 RPS3 PAICS ANAPC16 MAVS VMA21 RDH11 GYG2 UGT1A10 METAP1 HDAC1 AP3D1 RAB11B ING2 AHCY CUX1 UBXN8 SEC23A GTF2B SKA1 MRPS18A CAPN2 NAV2 C19orf47 BCAS3 PLCD3 RNF103 LAMTOR3 STEEP1 IDH1 UQCC4 LYRM7 PRXL2A SS18 CYB561A3 ANKRD39 CETN1 TXNRD1 SERTAD2 RNF135 PTPN3 MCM3 EEF1A2 GTF2E2 CYP26B1 PPP1R10 RILPL2 SEC14L1 CDC6 ATG4A CLSTN1 TMEM50B RNF149 MORC4 SMIM14 SQOR MCM7 SERF2 FAM162A ZFAND2B SKI MRPS34 AIMP2 ORAI3 STAT3 GLB1 PLRG1 MCCC2 MBD2 FSAF1 RTL8A C5orf15 ABHD10 ZMYND11 TTC4 TMEM186 NDUFV3 HADHA EGLN3 ILF2 ATG3 PROS1 FRYL MTSS2 SAT1 PPID PMPCA ZDHHC3 TNFSF9 RAN PERP NOLC1 CACNA1H ZNF410 AKR1C1 BAP1 CYB5D2 GABARAPL1 YTHDF3 SOD2 ACTB TMEM51 CTC1 PAQR5 LPCAT2 ATPAF2 NUBP1 CPSF3 PFDN1 ING4 NCOA6 HJURP ITGB2 COPS8 STAMBP S100PBP GNAZ CEP15 DPM1 CALM2 IMPA1 SYPL1 CTNNA1 SMNDC1 ZNF576 CKAP4 GNPAT UBR7 SLC7A5 NAA38 SMARCA5 AEBP2 CCT2 ADAR ANKRD28 TLE4 FASTKD4 RAP1A AMOTL1 CCNQ LAMTOR1 POLR2E NSUN2 PPIE COPA ASAP2 GTF2A2 FADD MTIF2 GM2A KDELR2 CALD1 RNF216 CYB5D1 RPL36 FOXRED2 PPIG IFT54 HELLS TCEAL8 RITA1 VAV2 WARS1 DYRK1A CDYL C6orf47 RAD51 TIMM9 NUCB1 IFT46 CUL4A TMEM59 ZNF587 EIF4A3 HOXC6 EXO1 UBE2J2 SH3GLB2 UBIAD1 CENPE RPL11 SLC7A11 POP1 PLP2 ZCCHC17 FASN GPR137B CDR2L ABCA3 ARHGEF19 TCF12 CAPN5 C6orf89 CAPZB NSMF EEIG1 TNKS UQCRFS1 RANBP6 RAB40B GTPBP8 ZNF37A DSG2 POLR3G TCEAL9 PYGB GAB2 TAOK3 FKBP3 XRN1 UQCR11 TBL1XR1 MRPL3 MYO1E RAB2B CCDC9 EFNA1 PIMREG AR UGT1A9 PALLD ATP6V1A SPINT2 UQCC3 MPHOSPH6 PSKH1 INTS15 LYRM2 CENPV PDGFA PDCL TINF2 MRPS14 SLC38A2 ATP5PO TSPAN17 PPP1R14B ETFA PDE4D TMEM123 LY6K SPIN1 CHPF2 BRD2 ZNF362 MAP3K20 B2M CDCP1 VEGFB STT3B PLBD2 IST1 SMARCE1 HNRNPK DUSP11 NUDT9 ADAM17 ATP5F1E ARL6IP1 SGPP2 NFYC LYPD1 ERRFI1 MIEF2 ACAD9 ZBTB42 IQCE CNPY2 CELF1 TSPAN14 PTRH1 KLHL12 PRPF3 KNOP1 TMEM43 TBC1D7 RASA3 GANAB PARP3 NONO IRF5 CD9 RPSA MLYCD ZFX INO80C CDC34 DOT1L SRI ARIH1 RAB27A NICN1 KANSL3 TTC8 MTHFD1 GABARAPL2 SH3BP5 CSGALNACT1 CENPP RNF10 CUL1 CERCAM MMADHC IKBKE PSMC5 MRRF TM7SF3 LRP3 MAPK1 CDC25C PUDP ZNRF1 ATP6V1E1 ARGLU1 TPRKB SNRPB2 DYNLT1 MAP1LC3B CPLX2 C5 WASL RNF19A UQCC2 ATG4C CCNYL1 SCYL3 DHDDS UBP1 RNASEH2A ZNF319 PAGR1 FPGS CEP55 RPUSD2 RNF44 MORN2 EP400 PHRF1 LETM1 MISP CHD1 TMEM256 RAB5IF NFIB TRMU YEATS2 RRN3 TPT1 LSM4 PABIR2 MAGOHB PDS5A RALGPS2 B3GLCT ITGAE IAH1 ZNF598 STAM TXNL1 KRIT1 ANKRD50 MBTPS2 RNF170 ARMC7 CENPH MROH6 TCOF1 PLCL2 SMYD3 CYP51A1 TENT4A SNRNP25 JUNB DDRGK1 ATP8B2 MRFAP1 APLP2 FAM120A FAM3A TCP1 TPD52L1 PHTF2 NCOA2 RPS28 IKBIP TMEM138 RANGAP1 ADISSP CEP97 GNG12 TMEM179B KIAA2013 DPF2 ELAC2 CMPK1 COX7A2L PHF13 PRADC1 YTHDF1 WDR72 CHAF1B INO80B SHMT2 CERK ACBD6 LDHA UBE2E1 IFRD1 SDCBP FANCG PRNP AVL9 FTSJ3 HSPD1 LYRM4 SHC1 LOXL2 HNRNPR SLC16A1 GMFB ZBTB24 CENPO GGH HKDC1 EXOC2 MRC2 GPSM1 BSG STK4 PIGG HLA-A JUN KCNC4 ANAPC11 POLG TIGD2 TMX1 SACS CLK1 MFHAS1 ERICH5 SMIM19 MED17 INHBB ARHGEF10L MAP4K2 PDCD6 SARM1 LPP PTRHD1 PARP2 SRSF7 NPLOC4 INPPL1 TOPBP1 PCBD1 TXNDC17 NCK1 DBNDD1 FBXO9 PVR KIF23 RUSF1 DDX21 POLDIP3 HOXA3 MAPRE2 HSD17B4 ENTREP3 ARL6IP5 LHFPL2 ACTR10 DHX37 SMIM20 RAP1GAP2 THAP8 GGNBP2 RBM12 DAXX TTC9 EAF1 ARID4B POLR3K ELOB TC2N IWS1 AXL ARHGAP26 C18orf21 YTHDC1 KCNK5 SOX12 HPRT1 C11orf24 AMFR INAFM1 PEX26 PUF60 RAPH1 DCTN4 MRPL50 CCNK TP53I11 SLU7 DUSP1 ZWILCH PITHD1 ZBTB38 TRIM28 DRG2 CDH1 MAP3K4 NTN4 VDAC2 FEM1A EHMT1 OSTF1 TMPPE DDOST KIF20A C1QTNF6 SGPP1 TRAPPC9 LPIN2 RPUSD3 ALDH1A1 FUBP1 KLF10 PEX19 NSMCE4A BLM SCAF8 DNAJB2 ANGPTL4 SUMF2 RFLNB CDCA3 ABCC3 KLHDC2 ATP6V1B2 ADPGK PLK1 NOL3 PDE6D TEX261 TRPM7 RECQL5 ANKFY1 TXNDC12 ADPRHL1 PIP4K2A SPTLC2 PDIA4 TOMM22 PPRC1 HABP4 OAZ2 SGCE SNRPF WTIP ASCC1 PPP1R9B NOC3L TOMM5 ZNF335 ENY2 KIF4A EBNA1BP2 YIPF5 ZNF395 MRPS12 ZNF281 GORASP1 VAPA USP10 BCAR1 ZFYVE21 RAB24 HMGB2 PPP6R3 DARS1 DPH5 MRPS11 CCNDBP1 ACBD5 PYCR2 PPP6R2 TRAF3 RPIA NDUFA6 CCNB2 STK3 ZNF764 PPP2R1B BOLA3 HTT CPSF4 ATP9A SACK1G VPS26A SLC29A2 SYF2 RANBP1 CACFD1 CNOT6 CLDN2 FAM20C POLA2 EID1 METTL15 WIPF2 POLR1C NDEL1 PNPO APC MAP4K3 TMEM218 SEC24C PLAGL2 PDCD6IP FRMD3 H1-0 CHMP6 SUMO1 GFM2 SYNM STOML1 TMEM41A HSP90B1 SLC9A6 KEAP1 TNFAIP8 MIS12 SHB G3BP2 ODC1 PHYH ZNF777 SMAD3 LAMP1 PBX1 UQCC1 CBX8 SENP1 CCAR1 ZNF526 SMCO4 HNRNPL SH3RF1 XBP1 YARS2 RMP64 APPL1 UBAP2 MARCKS DNAJC30 TMED2 MLLT11 UGT1A7 NSA2 CEP41 CALM3 EHD3 NFE2L1 MAN2A1 ARL4D SFPQ FAT1 SLC39A9 SMARCA1 PGM2L1 SAE1 CPEB4 CDPF1 PSMA5 PELO TGOLN2 EIF2S2 SAP30BP CCN1 CENPI GSKIP CHAMP1 CWF19L1 STT3A ZBTB5 LACTB2 EPHB4 SRPRA DDX39B SF3A3 CYTH2 HSPH1 ICE2 UBE2E2 ACOT2 CSDE1 MCFD2 WDR7 MRPL52 PTCD2 CEP89 VPS41 MIS18BP1 NIPSNAP1 SNX1 HEBP1 CIB2 NRP2 TMEM141 TLNRD1 RAP1GDS1 NDE1 TMEM101 PRPF40A RNMT MACROH2A1 DHCR7 FAM241B THOC7 SPTSSA TRMT1L BUD23 ANP32A ELMOD2 CES2 IGF2BP1 SERINC1 PSEN2 PRDM4 RHOB ARMH3 SLC35A2 PIGC GIT2 UBXN4 ANXA6 SUPT6H RPL37 RBM47 SPCS3 GPR108 AMOTL2 C12orf75 LARP1 RPL19 ILF3 UBTD2 ERGIC1 PAPSS1 C19orf12 AGPAT1 BNIP3L NR2C2 UVRAG ALYREF TRIM32 SERPINE2 COA5 ERC1 CUTC RPS6KC1 PPP2R2C SUMO3 CIAO1 AP5S1 STAG1 CTPS1 ZNF417 JAGN1 CLDN16 ABCB7 RCCD1 NCAPG2 EFNB1 B4GALT1 TXNL4B WDR43 TTL HAGH PLEKHA3 TES TMEM203 UGT1A4 TRAK2 NEMF EIF2A IFNGR2 DIABLO C2orf72 SLC25A15 MRPL36 ZMAT3 QKI GRWD1 STS CD2BP2 PDHA1 GNAI3 UBASH3B SFN PTDSS1 CDK19 MINDY3 SMARCA2 FGL1 ZFAND5 KIAA0232 COX16 COX15 PAFAH2 CEBPB NCKAP1 MCM6 PRELID3A TULP3 MLPH FAM222A CYBC1 CMBL DCAF16 DYRK4 SKIL C2CD2L BCL9L GPRC5A METTL23 CENPU ZNF696 RPL38 HMGCS1 MPC2 VIM BLOC1S2 SNRPD3 UNC13B ZNF318 GON7 ATP8B1 SHFL CHRAC1 PFN2 RHOBTB2 CNN3 NUB1 PJA2 RRP1B C1orf198 NIT2 LMNB2 PEX10 SNX11 KIFC2 STK17A HAT1 COX7B MTA1 UBE3B RAB3D DGCR2 EPS8L2 BCAT1 DPH2 SNUPN RCAN1 DYNLL1 GNL1 FARSB ZNF45 ZNF581 DGCR8 PPP1R11 CAVIN3 PPA1 USP11 CRLS1 RAP1B FAM120B ID3 ACTG1 TSFM H1-2 MAP7D2 MGST3 UCK2 CCDC77 IRGQ ITGA6 MARCKSL1 DSN1 FLOT1 FAM8A1 MRPS26 PGRMC2 TIMP4 FAF1 PLCB3 SPECC1 DLD COA8 MAEA ADGRG6 DLGAP5 ZMYM2 ARNT RPS23 KLF13 PAQR4 MRPL49 ID1 DUSP16 FTH1 ZC3H11A EIF3L TESC COX5A GNB4 MINPP1 DKC1 SH2D2A FRAT2 CREBL2 SIX4 FXYD2 KLHDC9 CCDC127 SSH1 AFF4 GLG1 MELTF ZNF394 RUBCN EIF5B PQBP1 NDUFA7 SPECC1L RRBP1 RPL14 MPG FARS2 YKT6 ATP5PF DCUN1D5 CHAF1A DNMT1 CDCA7 ADAT1 DPY30 SEL1L3 RRP8 NSL1 ZDHHC8 GALNT10 MAOA SCFD2 GPD2 PRSS16 RSL24D1 EDEM1 MBD1 FXYD6-FXYD2 UBE2D2 SPRYD3 DYRK2 ADIPOR2 ZMIZ2 ERCC4 NDRG1 LMNB1 GPAT4 HNRNPDL FAM120AOS SNRNP200 ERF YAE1 SMYD2 LTB4R TLE5 MAP3K9 WIPF1 IL18 PDLIM5 EIF3H SCO1 UBE2G2 CINP ALG3 HP1BP3 COMMD7 TBC1D25 TRPC4AP NDRG3 PGAP4 ASB7 NUDT5 OSTC MTMR10 KDM3A PPFIA1 CTBP1 IGFBP4 PLK2 SLC7A1 GORAB CDC42SE2 EXOSC1 CDCA5 IL6ST PCID2 DDX19A RPL7A NUDCD3 EI24 ELK4 ABCE1 S100A10 PSMD11 ARNT2 IFITM10 ARHGAP18 NR2F2 UBQLN1 PPP1CB TEDC1 CCNY REXO4 TMUB2 MRPS28 MCUB SCP2 XPR1 TRNP1 STK38 IQSEC2 CDC37L1 MAP2K3 DESI2 C5orf22 RFX5 FBXO45 TNS3 TRAF2 CHST11 PINK1 CALM1 ACTN1 DENND11 TTLL12 TBL1X CRELD1 CTPS2 TMED10 PSENEN CEP20 VSIG10 CYFIP1 PITPNB ARPC5L ZFP62 GAR1 ARL8A RNF138 LRP8 ASB3 DMAC1 NSDHL PYCR3 LTBP1 SLC37A3 SLC25A11 WASF2 SH3D19 C1orf50 FUNDC1 SMCR8 DHX33 UBE2R2 TUBA1C EIF2S3 TPD52 STK11 LAPTM4B SEL1L MCM3AP WNK1 DNASE2 RPF1 CYB5R3 PKP4 ARID2 COA3 MRPL33 CYSTM1 WSCD1 USP1 BMI1 MEIS3 SNW1 WFS1 CASKIN2 YLPM1 UTP14A SRSF8 PSAT1 APMAP MATN2 DYNLL2 NAB1 GRB10 TPRG1L SUDS3 DTYMK RHOA ACTR1A DNPEP NPRL3 PSMB1 ILRUN ANO10 RBM23 PLEKHM1 IDH3A FHL2 MRPS9 KATNAL1 TRMT112 ZDHHC24 DDX27 TRIM33 UTP3 RPL15 PRELID1 EGLN2 FAM168B NUTF2 POGZ SFT2D3 RND3 KLHL21 GSTZ1 C15orf61 CIAPIN1 PPIL2 HUWE1 XPO7 SLC38A12 TACC1 TRIP6 MAP3K14 NAGK NR1H2 ELOA EPB41L4A PRRC1 GHDC USP36 LMO7 NEU1 ALDH5A1 SPG21 DCLRE1B TUSC3 ZNF207 VOPP1 HSDL2 ABHD17C PSMA2 AJUBA CEP250 TANGO6 TRIM8 CDK2AP1 TSPAN15 ANXA11 LYSMD4 TUBA4A SCAMP1 SACK1D PAXX TTPAL TIMM29 TPCN2 WASF1 FAM91A1 RHOBTB1 TOR1B CDK2 MTREX IER3IP1 ITGA3 FOXK1 GGACT OCRL ATP2A2 RRP36 TRAM1 CCNF IDI1 RBM3 EFCAB14 PPP1R2 SLC4A11 NDUFB9 FUCA2 ELP1 TYW3 PLS3 ORMDL2 ANP32B PRDX3 CFAP20 JADE2 PPP3R1 CCDC14 GINS2 SMAD5 TP53I3 THG1L TENT4B PPFIBP1 VPS39 CNOT1 UTP11 NENF SLC30A6 PSMB5 SLC2A3 RPL35A CHMP4C TBC1D1 UFSP2 ZMAT2 ALCAM ZKSCAN3 BCLAF1 PAM RNF34 PBDC1 GLIPR2 TMEM201 DRAP1 SPTLC1 POMP RPL23A MED4 SLFN11 ADI1 LRRC49 TCTA P2RY2 FGFR4 RAB11FIP1 DTD1 PODXL NBN FARP1 CAPZA1 DNAJB9 CRKL CCDC28A VAMP2 TTLL4 PEF1 HDAC4 DNAJB4 THSD4 ERO1A KDM4A YARS1 PNP CSTF1 DAP3 KCMF1 POLR3GL IFIT5 ZNF670 RPS16 TIPIN LPCAT3 TDP2 IPO13 ZNF12 RAB3B ABCF3 LRFN1 NUDC MTNAP1 MAN2C1 DPY19L4 ANXA7 EIF1B MRPL12 ALAS1 NUMB SBF1 CA12 SKIC2 MAPKAPK3 UAP1L1 ATE1 IL1R1 TTC23 NBR1 TPPP MYL12A EBPL PPM1F NOL9 RPS6KB1 VGLL3 TPCN1 RNGTT OGFOD1 ZFP91 DNAJB11 RIOK2 ABCC4 HOXB5 ARHGAP12 LSG1 H2AJ CEP120 GNL3L LNPEP ATP5PD GABBR1 TNFAIP1 VPS35L POLR3D SH3BGRL PPA2 GPRC5C ACAA2 PBX3 RUFY2 PSMC4 P2RY11 FAM53C ATP5PB SURF2 HPS4 SREK1 GOLGA7 TLE3 SPC24 PSMG2 TCF19 FAM20B UGT1A6 PDCD11 SRGN MAPK8IP3 GALE MLH3 TK2 CAMK2D MRPL53 KBTBD2 FBXO2 HACD3 CNIH4 TGFBR2 CCDC102A B4GALT5 TGM2 AFAP1L2 PM20D2 HDAC11 RNF139 RTCA MAGEF1 SLC49A4 ATP13A3 SRSF4 NEK6 TXN INVS PABPC1 TIMM17A MRPS21 ANXA2 SEC61A1 NCAPD2 UBA1 TUBGCP2 SMYD4 ALDH9A1 NDUFB6 PSMC6 CSNK1G1 HLA-B AKR1B10 NTS ZEB1 DAG1 HACL1 INSR MED31 KHNYN RAP2B FAF2 TRIP12 HNF4A B4GALT4 KLC1 TBC1D5 ZDHHC20 LMAN2L ACAT2 GOLGA3 DPYSL4 CHD8 ISOC1 TOLLIP EML4 SGCB HSPBP1 ZNF367 PTGR1 ZFP36L2 MRPS5 FAM107B PPP1R7 ELFN2 LTBP3 AHCTF1 GASK1B BAG1 SIMC1 PWP1 OCIAD1 ZC3H7A SDC4 DGAT1 NT5C3B NME3 TRIM35 STX6 CLMB DKK3 QSER1 NOL4L MEGF6 PAK1 NLK ASAP1 CD2AP PLSCR4 ZNF687 MPHOSPH8 CCDC9B GATAD2A TIMM23 GOLM1 PRKACB CTSB AKIP1 CNIH1 CHST15 RNF113A TCF4 CHMP4B WWC1 NCEH1 DNAJC3 ADAP2 GID8 NDC1 CEBPA NPC1 TMEM9B DGKE MBD4 FOXC1 LRBA ZDHHC4 ABHD2 DNAAF19 GNAI1 NMD3 SLC43A2 NPC2 PPIP5K2 ATP5MJ GPC1 MED12 TIMELESS HECTD4 SRP14 PLXND1 SSBP2 UBE2T FSTL1 PRRC2C IPPK FANCI NEO1 TPGS2 ARRDC3 WBP1 EEF1A1 AKAP12 UGT1A3 IGFLR1 LRRC59 MDC1 TP53BP1 R3HDM2 EHD2 CCDC59 MTMR2 PTRH2 TSC1 RPL32 NFAT5 MRPL28 NQO2 NDUFAF7 SNRPG ERLEC1 PRKRIP1 ZBTB2 C8orf33 GIGYF2 JPT1 STK36 TSPYL1 DIS3 ODF2 PCDH9 DCAF12 RFC1 MAGOH DDX39A FBH1 RCL1 WAPL RIN2 PEDS1 EMC8 NADK2 MAP2K1 B3GNT3 MED9 SKAP2 PITPNM2 DDA1 TRAPPC5 EIF3M NOP14 MND1 EXT2 MOB4 ELP6 HEBP2 SRP72 DDX5 ANKRD40 PAIP2 NTAQ1 NDOR1 ORAI2 CFL1 HDAC2 PRSS23 MRAS ANKRD46 MBP SYT13 TMEM9 GTF3C6 PSMD1 BAAT TRAF4 NELFE STUB1 ABT1 BYSL BLCAP EIPR1 DNAJC8 INPP1 KRT81 ALDH2 CWC27 ABHD17B IL11 CTTNBP2NL VCF1 GPBP1 LARS2 GABRB3 PRPF39 CERS5 DYNC2I2 CCNL1 KCNS3 GLA AP1S2 FRK DNAJA3 SLC25A13 SP2 PPIA ABRAXAS2 PI4K2A HIP1 CEMIP2 RAB3GAP2 ATP6AP2 RAB8A TRIM13 REX1BD SLC35B4 SLF2 CRIM1 P2RY6 ZNF865 AGA RPS8 HOXC9 HOXA7 PCNA PANK1 MPDU1 FBXO17 RBP4 UGT1A5 MRPL4 NRSN2 IARS2 PDCD10 IQGAP1 TMEM164 ARL3 NUF2 COL6A1 FAM135A SETD1B LRRK1 SLC33A2 KLF3 TMEM65 CUL4B CSNK2A1 EXOSC3 VPS50 FEZ2 SGK2 BIN1 GALNS PACS1 HUS1 GPKOW HNRNPD RNF38 BAIAP2L1 CKS2 PRCC MORC2 OSBPL10 DENND5B ATR MRPL30 POC1A PPP2CA UBA3 PSME4 NOL10 CRK SYT12 SIRT1 CTTN ACSL4 OTUD4 IMP3 MRPL35 CIRSR NDUFA10 DNM1 CKAP2L DCXR CDCA4 BLOC1S4 AP5Z1 AP1M2 TLCD1 HASPIN PPM1A ARF3 ZNF346 PELI3 KTN1 GNG4 DCAF8 DNAJC9 PON3 TSPAN9 RHBDF1 ORAI1 MYH10 CLASP1 ITFG1 ZNF770 TXLNG NABP1
Column: mmc2.xlsx-Table_S1_d-Gene_Name
Caption: (B)–(E), data shown are from a single, representative biological replicate (see Figures S1B–S1D and **Table S1**)  Table S1. mNET-seq Gene Regions and Quantitation Results, Related to Figure 1Excel spreadsheet of mNET-seq gene regions used for Meta-profile generation and quantitation results

Paper: PMC5972227
